Paper: PMC8102354
Source: Rummagene, which extracts columns of genes from supplementary tables. Genes are given as human symbols even where the study used another organism, and not in the table's order.

Column: v1.xml-Table_3-Unnamed_0
Genes (11): SLCO4A1 SLCO5A1 SLCO3A1 SLCO1C1 SLCO1B3 SLCO2A1 SLCO1A2 SLCO6A1 SLCO1B1 SLCO2B1 SLCO4C1
